Paper: PMC4878540
Gene lists read by software from the paper's tables and supplementary files (Rummagene). Names were converted to human gene symbols, whatever the organism studied; row order is not kept.

Column: mmr-13-06-4599.nxml--Gene_symbol
Caption: DETs than the RA group, while the two groups had six DETs in common (**Table I**)  Common differentially expressed transcripts between the RA group and the OA groupP-valuePLCB1ITGB2COL9A3MASP1NPTX1PLCH2
Genes (6): ITGB2, NPTX1, PLCB1, MASP1, PLCH2, COL9A3
